Paper: PMC6933243
Source: Rummagene, which extracts columns of genes from supplementary tables. Genes are given as human symbols even where the study used another organism, and not in the table's order.

Column: main.nxml--Group_G_n_7
Caption: groups (five eggs in each group) and labeled according to concentration of extract used (**Table 1**)  Grouping and treatment allocation for different concentration of four extracts of Iresine herbstii in ovoG1G2G3G4G5G6G7
Genes (6): BAG6, C6orf47, CLIC1, GPANK1, MSH5, PRB3
